Paper: PMC8238982
Gene lists read by software from the paper's tables and supplementary files (Rummagene). Names were converted to human gene symbols, whatever the organism studied; row order is not kept.

Column: 41467_2021_24196_MOESM4_ESM.xlsx-RNAseq-Supplementary_Data_1
Caption: To further elucidate the molecular mechanisms by which SR**1**  Supplementary Data 1
Genes (670): AAMDC, ABRAXAS1, ACAP1, ACAT2, ACRV1, ACSL3, ACSM2B, ACTR5, ADPRM, ADRA2A, AGPAT4, AJUBA, ALDH1B1, ALG8, ANGPT2, ANKLE1, ANKRD52, ANKRD9, AOPEP, AREL1, ARGLU1, ARHGEF10, ARHGEF4, ARL10, ARPC1B, ARRDC3, ARVCF, ASB1, ASF1B, ASNS, ASPNAT, ATF3, ATF4, ATF7IP2, ATXN2L, B3GALT6, B4GALT2, BAG1, BAHD1, BASP1, BBC3, BEND3, BIN1, BLOC1S4, BLTP3A, BNIP1, BPHL, BRAF, BRCC3, BRICD5, BRME1, BTK, C19orf44, CA5B, CABLES1, CACYBP, CALM1, CAMK2N2, CAMKK1, CAMKK2, CAMLG, CARS1, CASP3, CASP7, CBLN1, CBLN2, CCAR1, CCDC112, CCDC177, CCDC28A, CCDC85B, CCDC9, CCNB1, CCND3, CCNE1, CCNE2, CCNYL1, CCPG1, CD55, CD83, CDC25A, CDC6, CDK5R1, CDK9, CDR2, CDT1, CEBPB, CEBPG, CENPB, CENPI, CENPM, CENPW, CEP19, CEP57, CEP83, CERK, CFAP97, CHAC1, CHAC2, CHD2, CHD4, CHD7, CHMP6, CHODL, CHPF2, CHST8, CISD3, CLPTM1, CMTM3, CNIH1, CNP, CORO1A, CORO2A, COX20, COXFA4L2, CPSF6, CRBN, CROT, CSRP2, CSTF3, CTH, CUZD1, CYB561, CYP51A1, CYTH2, DACT1, DARS2, DBI, DCAF6, DDIT3, DDIT4, DDR2, DGCR8, DHCR24, DHCR7, DHRS4, DHX34, DICER1, DIO3, DLG4, DLK2, DLX1, DMTN, DNAJA1, DNAJB1, DNAJC1, DNAJC5, DNASE2, DOLK, DRAM2, DRGX, DUSP10, DYDC2, DYNLL1, DYNLL2, DYRK1B, EDRF1, EFHD2, EFNA2, EFNB2, EGLN2, EGLN3, EHD4, EIF1, EIF1B, EIF4A2, EIF4EBP2, EIF4G1, ELOVL2, ELOVL6, ENHO, EPOP, EPS15, ERCC6L, EXOSC6, EXTL3, FABP3, FABP5, FAM111B, FAM120A, FAM156B, FAM20C, FAM24B, FAR1, FASTKD5, FBLL1, FBXL20, FBXO32, FBXO8, FDFT1, FEN1, FGF21, FJX1, FKBP5, FUT1, GADD45G, GALNT7, GAREM1, GAREM2, GATM, GDF15, GINS3, GKAP1, GLRX, GLS, GMNN, GMPPB, GMPR, GNA12, GNAI1, GNGT1, GNL1, GOLGA8K, GPC6, GPHRB, GPR161, GPT2, GRPEL2, GTF3C4, GTF3C6, GUCA1B, GUCD1, H2AC25, H2AX, H4C15, HERPUD1, HEXIM1, HMGB3, HMGCR, HMGCS1, HMGN3, HMX1, HNRNPAB, HNRNPH1, HNRNPH3, HNRNPM, HNRNPU, HRH3, HS6ST1, HSD17B7, HSPA13, HSPA1B, HSPA4L, HSPA5, HSPE1, HSPH1, HTR1E, HYAL2, ICMT, IDH1, IDI1, IFNGR1, IFRD1, IGF2BP3, IGFBP3, IGSF11, IL17RC, IMPDH1, ING4, INHBE, INSIG1, IRGQ, ISL2, ITFG2, JDP2, JPT1, JUN, JUNB, KCMF1, KCNK2, KCNMB3, KCTD12, KIAA0930, KISS1R, KIZ, KLF10, KLF11, KLF15, KLF16, KLHL24, KPNA2, LAMB1, LASP1, LBR, LCMT2, LCORL, LDLR, LENG8, LEPROT, LIAS, LIMD2, LIMK1, LIN37, LINS1, LMNB1, LRFN4, LRRC37B, LRRC70, LRRTM2, LSS, LUC7L3, LURAP1L, LUZP1, LYPD6, LYPLA2, LYSMD4, LZTS1, MACO1, MAGEE1, MANBA, MANF, MAP6D1, MAPK10, MARCHF2, MARCHF9, MAST1, MAT2A, MCL1, MDFI, MDN1, MED31, METTL1, METTL3, MFSD2A, MGAT3, MIDN, MISO1, MLEC, MLLT11, MLLT6, MMP24, MPV17L2, MRPL10, MRPL23, MRPL24, MRPL42, MRPS6, MSMO1, MSRB1, MSX1, MT-ATP8, MT-CYB, MTFP1, MTHFD2, MTSS2, MTURN, MVD, MVK, NAGK, NAMPT, NASP, NBL1, NBPF12, NBR1, NCDN, NCEH1, NCOR2, NDUFA6, NDUFAF8, NEDD8-MDP1, NEDD9, NEFH, NEMP1, NES, NFKBIL1, NHERF1, NIBAN2, NLRP1, NMRAL1, NMRK1, NOA1, NOB1, NOL3, NOL6, NOP16, NPIPB2, NR1D1, NSDHL, NT5DC3, NTS, NXPE3, OAZ2, ODAD4, OGT, ORAI2, ORMDL3, OSER1, OSGIN1, PAN2, PAQR4, PAQR9, PBX4, PCDH17, PCGF1, PCK2, PCNA, PCYOX1L, PDE3B, PDE4B, PDE7B, PDK1, PFAS, PFKFB3, PHETA1, PHTF1, PIGM, PIGW, PIK3R3, PIM2, PIMREG, PKIA, PLA2G4B, PLCB2, PLEKHG4, PLEKHJ1, PLEKHO2, PLPBP, PNISR, PNMA3, PNP, POLR1G, POLR3C, POLR3G, POLR3H, POP1, PPARGC1A, PPIF, PPM1F, PPP1R14B, PPP1R15A, PPP2R3B, PRDM8, PRELID3A, PRKCH, PRMT2IP, PRR36, PRR4, PRR5L, PRRC2A, PSAT1, PSD, PSME3, PSPC1, PSPH, PTGFR, PTPRR, PTRH1, PUS1, PUS7, PXYLP1, PYCR3, QRSL1, RAB11FIP1, RAB33B, RAB39B, RASL10B, RASSF2, RASSF3, RBM12, RBM14, RBM38, RBM4, RBMXL1, RCC2, RCOR3, RDH10, RECQL4, RELT, REXO2, RFNG, RGS16, RGS19, RGS4, RHEX, RHOB, RICTOR, RIGI, RINT1, RIOX1, RIPK2, RORB, RPP21, RRM2, RRS1, RTL8B, RTL8C, RTN4R, RUFY1, RXYLT1, S100A13, S1PR3, SACK1D, SAFB2, SAMD11, SAPCD2, SC5D, SCD, SCG2, SCRG1, SDC1, SDCBP2, SDF2L1, SEMA4F, SERTAD1, SERTAD4, SESN2, SETD4, SFPQ, SGF29, SGSM3, SLC1A4, SLC25A10, SLC25A20, SLC25A29, SLC25A30, SLC26A1, SLC27A4, SLC2A6, SLC30A3, SLC35E4, SLC38A2, SLC3A2, SLC43A1, SLC45A3, SLC48A1, SLC5A6, SLC61A1, SLC66A2, SLC6A8, SLC6A9, SLC7A1, SLC7A11, SLC7A5, SLC7A6, SLX1B, SMARCD2, SMCO4, SMIM10, SMYD5, SNN, SNRNP48, SNURF, SNX25, SPATA33, SPHK2, SPICE1, SPRY1, SPSB3, SPSB4, SQLE, SRRT, SRSF2, ST3GAL2, ST7, STAM2, STARD4, STK38, STRADB, SUPT3H, SYDE1, SYNE1, SYT1, TACC3, TAL2, TAPT1, TARS1, TBC1D19, TBC1D3L, TBC1D4, TCP11L2, TEPSIN, TFDP2, TFPI2, THAP3, TIMM8B, TIMM9, TLNRD1, TMEM100, TMEM14A, TMEM178A, TMEM267, TMEM39A, TMEM79, TRAF3IP2, TRAPPC1, TRAPPC2, TRIB3, TRIM26, TRIM4, TRIQK, TRIT1, TSC22D3, TSLIG1, TSPAN14, TSPAN17, TST, TUBA1A, TUBA1B, TUBA4A, TUBB, TUBB2A, TUBB3, TUBB4B, TUBB6, TUBG1, TUNAR, TVP23C, TVP23C-CDRT4, TXNIP, TYW5, UAP1, UBALD2, UBE2G2, UBE2N, UBE3C, UFL1, UGGT2, UHRF1, ULBP1, ULK3, UNG, URB2, USP3, UTP3, VEGFA, VLDLR, VOPP1, WDR37, WDR4, WDR77, WEE1, WHR1, XBP1, YJU2B, YPEL2, YWHAH, ZBED1, ZCCHC7, ZDHHC16, ZFAND2A, ZFP69B, ZNF124, ZNF133, ZNF16, ZNF181, ZNF19, ZNF205, ZNF277, ZNF326, ZNF333, ZNF34, ZNF383, ZNF408, ZNF414, ZNF433, ZNF441, ZNF451, ZNF484, ZNF496, ZNF527, ZNF569, ZNF581, ZNF596, ZNF627, ZNF628, ZNF789, ZNF844, ZNF850, ZRANB2, ZRSR2
